Paper: PMC13178920
Source: Rummagene, which extracts columns of genes from supplementary tables. Genes are given as human symbols even where the study used another organism, and not in the table's order.

Column: pmed.1004703.s026.xlsx-Tumor_Cluster67_vs_Other_Marker-S7_Table_DEGs_of_Scissor_positive_clusters_SC_C6_and_SC_C7_versus_Scissor_negative_clusters_in_79_scRNA-Seq_malignant_cells
Genes (2134): YWHAE, PSMA1, RRM1, UBA2, SVIP, TMEM167A, HMGN1, FAIM, YPEL2, CHCHD1, PLPP3, IFI27L2, N4BP2L2, UQCC3, ZC3H15, ZYG11B, TPD52, IQGAP2, CES1, NFE2L1, COBL, TRAM1, MAL2, HPGD, TMSB10, CRYAB, SNRPA1, DUT, PRPS2, CENPE, COBLL1, NDUFA11, PABPC1, PPP1R3B, NDUFB9, RBM39, NDUFB3, APEX1, ATP5IF1, CLUH, FOXO3, COX11, EIF2S1, ASPM, IMPDH2, RAD1, OS9, SAP30, FLOT1, GSTA1, DHRS1, FURIN, VDAC3, TSPAN3, F11R, BLOC1S1, NDUFA8, PHLDA2, PSMA2, RABAC1, RAB32, OAT, MORF4L2, CENPN, DCUN1D5, SPDL1, FHIP1B, CBR3, GPN3, LEPR, AK6, C12orf57, AGL, RBM6, MAD2L1, IER2, SMC3, AKAP1, NUDT15, C1RL, PDAP1, STAT3, ILF2, VRK1, ANXA5, BDH1, IER5L, CFI, SSRP1, RTF2, TXNRD1, BOD1, PSAT1, CDC42, POLE4, ARL3, THOC7, COMMD6, SNCG, NAP1L4, SPINT2, PNN, COPS5, CENPQ, NOP58, HMGCS1, TSPO, NUDT1, PSMC5, CHMP3, C9orf40, NUDT21, AADAC, GALT, PARPBP, FEN1, FGF21, GCLC, ITIH4, AMDHD1, CHMP4A, DDOST, PSMA5, AK2, MSMO1, RHEB, GAR1, IGFBP1, UXT, NME1, TIMM9, MARCKSL1, FKBP1A, IRF2BP2, SNRNP25, TYMS, CRIP2, OXCT1, DCTN3, GJB1, NUTF2, TPX2, EIF3K, SSX1, IFT25, CDK13, ASPH, CKS2, USP14, DHTKD1, CD99, CDCA3, CYRIB, RUVBL1, UQCRFS1, ATP5MC2, E2F8, ORM2, GPNMB, FIBP, FOXM1, SAT2, HRAS, PARP14, LARP6, FGA, COL18A1, HLA-DMA, BRK1, ARPC1B, WDR45B, PUF60, MSN, RBM5, DIO1, ATXN1, MIS18A, UQCRC1, MAGOHB, PTRHD1, SNX7, USP1, MOB1A, XRCC6, GCGR, TIMCC, PKLR, AFDN, SFRP1, PCNP, IMPA2, SLC7A2, CDC25C, MANF, ZKSCAN1, CDK2AP2, POR, TCF19, CENPF, ZNF638, RHNO1, PPP1R16A, DKK1, CHEK1, PRPF31, ATG3, RAN, EXOSC8, RTRAF, JUN, HSBP1, GNB1, KDELR1, PPP2R1B, CHRAC1, NENF, AHSA1, CIDEB, NUCLEOLIN, HSD17B13, LSM5, LARP4, PSMA3, NT5C3B, GADD45GIP1, UCP2, SCARB1, WDR1, POMP, ENO1, GEMIN6, AATF, NAE1, TXNIP, ATXN10, MPHOSPH6, SMCO4, SSBP1, NONO, S100A11, ORC6, UQCC5, ABCA6, ASL, SLC25A3, SMC1A, GSPT1, SLCO1B1, ARID4B, HIPK2, GHITM, RAB2A, CLK1, PDZD11, CKAP5, SERPINA7, CMSS1, COXFA4, MYLK, UCHL3, TOP1, A1BG, CEMIP2, UBE2N, GTF2I, SUPT4H1, SMIM10L1, ATP2B2, IDH2, CRYL1, NDUFB2, TMEM54, TIMMDC1, DNAJA2, PTPRF, CALU, TTC38, TK1, CALM1, CENPX, ATF4, DEPP1, FXYD5, TTPA, EIF5A, PJA2, DAO, TUBG1, CWC15, PSMD8, PIK3R1, POLR2F, DPYS, BAAT, SCP2, NR0B2, TIMM10, UFC1, MAN2A1, SPINK1, SAE1, H1-2, CNBP, TEDC1, KRT7, PSMB7, APPL1, TST, MTHFD2, ERH, MASP2, PAH, COX5A, SCAND1, LACTB2, NFIB, MELK, SRSF2, GINS2, LPP, SEL1L, MZT1, MKLN1, CFHR3, PDRG1, NABP2, PIH1D1, C3, HSPA8, TCEA1, TRIR, ZNF428, AQP9, PLIN5, ITGA1, PKM, NDRG2, LLPH, LRRCC1, TRNAU1AP, TOMM5, CUX2, LDLR, KIF5B, H2AJ, PGK1, EMC9, UBE2I, RBMX, PFDN4, BOLA3, NUCB2, WBP11, CD63, RRM2, RAB11A, CAT, PKIB, VBP1, LGALS1, ELOC, LRRC75A, PDCL3, DDAH2, FCGRT, SETD5, DPY30, NDUFB6, POLR2L, NASP, NANS, ADAR, NUPR1, AGT, MT2A, TM7SF2, F2, HPRT1, CCDC124, NUSAP1, HADH, PCMT1, ABHD2, CENPA, DNAJC8, COMMD2, N4BP2L1, STMP1, FTL, APMAP, OAF, ASH1L, SLC22A9, KXD1, TMPRSS6, PCK2, GBP1, ITIH2, IRX3, FAM50A, MAP1LC3B, CCT6A, ACSM2B, GSTP1, PSME1, PSMB1, TMEM14C, COL6A1, SFPQ, APOA1, DDT, SDS, POLD2, PBK, PPIH, HSPA6, RHOB, ACTB, DLGAP5, MMADHC, SUMO2, DNAJB6, DCTN2, ATP5MJ, CBX1, ATP5F1A, KPNA2, KLHDC3, RHOA, DNMT1, CDK16, KLF9, KNSTRN, SMAGP, RAB10, BAX, GOLT1A, LONP2, SLC13A5, BEX5, PDXK, TMED2, SLC39A14, IBTK, S100A4, HMGCS2, RAPH1, NME4, NDUFB11, H3-3B, IMMP1L, VAMP8, ATP5PO, TP53I3, PPP1CC, NAP1L1, TRMT112, SNRPG, DEK, A2M, JTB, ITGB1BP1, SH3BGRL3, COL27A1, DNAJB9, H2BC11, DCK, GEMIN2, GNAS, IFT57, PYCARD, VCF1, POLR2I, ACO1, TECR, MTR, TUBA4A, PYCR1, VMP1, CYP4A11, GLUL, EBP, ONECUT1, LRP1, ZNF518A, TFPI, PRKAG2, PDCD5, RAMP1, RTN4, SRSF9, ARPC5, CKS1B, ABCA1, AKR1C1, MME, TBCA, PPP1CB, SWI5, AP2S1, NAA10, HPR, SAA2, ERI3, SEC13, FBL, RSL24D1, BCL7C, AFF4, CLNS1A, ABHD12, NDUFA6, NDUFS8, CCT7, CMAS, TBCB, SRP72, RHBG, SEPHS1, ARF6, IGSF8, GNAI3, SRRM2, ARRDC3, S100A9, SERBP1, PBDC1, C1QBP, ATP5MC3, CTAG2, SELENOM, HDHD3, CMBL, DCXR, TFDP1, CNKSR3, PARP1, IGF1, SHCBP1, CENPU, RANBP1, ACSM2A, CYBA, RSRP1, CDC6, KHDRBS1, SLC6A1, RCC1, H3-3A, ATXN2, CYP2D6, TRIM28, EEIG1, FGB, SMC4, EHHADH, TIMP1, GLYATL1, UBE2D3, CFB, MTPN, HNRNPM, POP7, CAPNS1, EPHX2, XAF1, SKP1, NHERF1, IAH1, SEM1, CD46, NDUFAF3, SACK1D, HIGD1A, TNRC6A, E2F1, TMPO, TTC36, FAM20A, PFDN2, RPP30, AKR1B10, ELL2, CCDC107, IER3IP1, ANAPC16, PGRMC1, PHB2, NELFE, PKMYT1, DPP4, COPS6, CFL1, DRG1, RALGPS2, HAAO, GLYAT, GATAD1, G2E3, COQ8A, PSENEN, MOCS2, SSR3, HNRNPK, CCT2, MED10, GTSF1, TIMM50, TRAPPC3, HDGF, SUPT16H, COPS9, ABCG8, MCM5, CRABP2, CMC1, RBM8A, BOD1L1, ATP5MK, FXYD3, NUDC, HPD, NDUFC1, RHOU, KIF20A, ACYP1, ABAT, LMBRD1, KRT19, TXNDC9, CRP, MOB4, CELF1, C2, ADH1A, PHGDH, LSM8, MND1, F12, UPF2, HSD17B7, CISD1, SERPINC1, GPD1, PRADC1, CCNL2, ING1, SAA1, CDKN2C, UPB1, ARL6IP1, F9, MCM3, CD24, TAF15, PRDX4, BOP1, HSPA5, NDUFAF4, TMEM14B, RHOBTB3, ANPEP, ATP5MC1, AHNAK, KIF20B, ADRM1, FAM111A, ATP5PB, MYL9, RTL8A, LY6E, LAGE3, AOX1, LDHD, IMMT, EDEM3, ARHGEF39, RAB5C, SEC14L2, UGDH, CPD, MTSS1, YWHAQ, KLB, LSM1, AR, NCAPG, PDCD10, NCAPH, NDUFAB1, TSR2, IGFBP2, MT1X, SNU13, CREB3L3, YWHAH, SULT1A1, PSMB8, POGZ, SPG7, CFHR4, HMGN5, CYB5A, CSAG1, ADH4, TAGLN2, SGO2, MAP3K2, HP1BP3, ZC3H13, CADM1, FDPS, GTPBP4, FTCD, RFXANK, FKBP4, RTP3, PHF20, EMC8, SELENOH, BST2, KIF2C, ATP6V1F, CYCS, PPDPF, SF3B5, ATP5MF, NCAPD3, LBR, PNO1, FUNDC2, ELOB, C1R, FCER1G, SNRPA, MASP1, CALCOCO1, ATP5F1C, TRPS1, EIF3F, PSMD2, ASGR2, SELENBP1, DNAJC9, EIF6, CCL16, ANGPTL4, CDKN1A, RBP4, ABCC2, CYP4F3, SULT2A1, C8B, DBI, NDUFA12, F10, GPC3, ZCRB1, POLR1D, S100A10, SUMO1, LAMTOR4, WFDC2, LSM4, ZBTB20, GCKR, MORN2, PAIP1, GPAA1, CYP2A7, MCM4, SLC38A3, NDUFAF8, COX20, AURKB, PHB1, PSMG4, CTH, PPP1R1B, NBL1, TRIM47, UQCR10, BTF3L4, DGUOK, SRI, PAGE4, SEC16B, SORL1, TMEM98, HERPUD1, RBBP7, GMPS, CKAP2L, FXYD1, COX7B, CPNE1, RWDD1, ESD, ADH1C, PDZK1, AHCY, CCT8, SERPINA10, BCO2, MIF, CDCA5, PQBP1, MNS1, DDX21, FTH1, SRM, BCAP31, HSD17B4, TPM3, BRIX1, NCOA2, ATG101, NCAPD2, HLF, DSTN, LSM7, PFN2, COA4, OCEL1, FOXP1, CCDC34, NME3, A1CF, ADHFE1, RASSF1, AKR7A2, GGCX, HMGB1, ADH1B, EIF4EBP1, ECT2, CBR1, STARD3NL, MTX2, NT5DC2, NDUFAF2, ACTG1, TOP2A, UBE2D2, RFC5, EMP3, PRKAB2, HAX1, SPTSSA, PLP2, CPEB4, H2AZ1, HLA-DRB1, TKT, MDH1, PPIA, TMEM45B, TRIP13, SNRPD3, CPB2, CPT1A, TMEM70, FBLN1, TFR2, SKA1, SEC61G, VEGFA, SRPK1, HDDC2, SAP18, DYNLRB1, ATOX1, RRP36, ACP1, SORD, IER3, WDR76, COX7B2, GPAM, CERS2, CLDN4, COX17, TRIAP1, RALGAPA1, DHRS2, ASPSCR1, TDO2, DEFB1, LPIN1, PARK7, HPF1, SPEN, RRBP1, RHOC, TCEAL8, IDI1, PARL, TSC22D1, TARS1, PHKA2, LRRFIP1, CIRBP, POLR2J, AAK1, ATP1B3, SNX3, DEPDC1B, NIFK, PIPOX, SDC4, LRP6, SSU72, LPIN3, ALDOB, HJURP, TRPM7, IFIT2, SLC46A3, SUMO3, GADD45B, GABRE, PSMB6, PRELID3B, C12orf75, TMEM86B, FKBP10, PC, TOMM34, ANKRD12, NAPRT, G6PD, HNRNPF, ABCG5, CCL25, HNRNPA0, PSD3, OIP5, CENPL, DLK1, MAGOH, SIVA1, MTCH2, APRT, UTP18, IFI27L1, PSRC1, MLXIPL, COX14, HLTF, CXADR, MCM6, DAP, TXNL1, FNDC5, UCHL1, APOB, MYL12B, KPNB1, PPP1R14B, LAPTM4B, NR1I3, SFN, HMGA1, WASHC3, DEPDC1, SLC27A2, TMEM97, AKAP9, SNF8, G0S2, RUVBL2, RAB13, QDPR, KLHL24, GMDS, COPRS, SAR1A, OST4, INO80C, CLIC1, HOMER3, PEBP1, RORA, BBLN, PEA15, ID3, MGME1, ASRGL1, COPS3, SON, BUB3, GDI2, CDC45, ATP5PD, CXCL2, CYP2C8, FAU, HNRNPAB, SEC31A, SLC51A, ALDH5A1, CDC42BPA, ZFAND1, PRPF6, CHCHD2, CD9, COPS8, DDI2, ARPC1A, EIF4H, VMA21, ENOPH1, PSMG3, MCTS1, NSUN6, TMEM126A, TTR, CYP2A6, PPIF, PPIL1, TOB1, NUP37, XDH, FAAP20, EIF4A1, PSMB2, MIA3, ZFP36L1, ZNF706, SPC24, NRIP1, BANF1, S100A2, LCN2, HRG, SHROOM1, TPD52L2, BIRC5, ALAD, PA2G4, HAT1, ATP6V0A1, NKTR, TUT7, SSNA1, ZWILCH, NFKBIZ, CYSTM1, RACK1, CREBRF, CAPG, CTSV, PGAM1, CTNNAL1, PPP4C, PRDX2, COPZ1, EPM2AIP1, LSM12, ABCA8, ATRAID, PDHA1, AIG1, TSHZ2, RFC4, PNP, PRG4, EIF3D, DMKN, PFDN5, RAD51AP1, MDK, PERP, FAM8A1, PSMB3, COA6, PGD, HNF4A, SERPINA5, PPARGC1A, DCTPP1, GPLD1, YWHAZ, SELENOP, GNB2, C4BPA, DST, IRS1, TBX3, PLCG2, MSH2, APOH, HNRNPH3, HGD, SNRPD1, MPDZ, TMEM183A, GADD45G, ARPC3, NPM1, AMBP, MZT2A, TRIM38, COX7A2L, GOLGA4, ALB, SLC25A5, EIF1B, SS18L2, ATF3, ANAPC11, ZNHIT1, ALDH1L1, ELAVL1, VASP, AFM, C1S, FABP5, TMEM147, ADISSP, HLA-DPA1, PROC, C8A, TUSC3, SKA2, NAXE, EIF3H, RFC2, ACADSB, NSMCE2, POLR2H, DDX39A, SLC17A4, RRP7A, ERRFI1, RAP1A, CYP8B1, FN1, METAP2, RORC, TADA3, FUCA2, TTK, C6, ITIH3, ATP13A3, GRB2, UQCRB, GPX2, APOE, PPARA, TMEM259, ALYREF, KRT23, LRRC59, BZW1, EPB41L2, CD44, RBM42, DHFR, HAL, EZH2, SCOC, EIF3J, NOP56, BZW2, ZNHIT3, TCEAL9, F5, RNF5, VCF2, CAP1, EML4, H1-1, DYNLT3, ALDH2, KRT5, ANLN, RAD51C, S100A6, HP, GC, SLCO2B1, ARPC5L, SRSF10, SERP1, HLA-DPB1, SCAF11, CYP4F12, HSPE1, ESPN, MARCKS, TNFSF14, JPT1, TNFRSF12A, COA3, MTCH1, NDC80, RSL1D1, BIRC6, ARLN, SMIM14, HPN, DYNLL1, GATM, SLIRP, ORM1, SLC25A13, PECR, CLSPN, MACF1, VWA1, TMEM176A, CKAP2, EIF5B, KLF10, SLX9, ID2, EXOSC3, PNRC2, TENT5A, ATOSA, CBX5, HMGB3, CKB, TMEM160, GSN, DPM2, ANXA1, AKAP13, YEATS4, NAA50, PLG, DIAPH3, KRT8, F7, ATP6V0B, PRIM1, SYNCRIP, G6PC1, MKI67, CD14, RAB34, CDHR5, EIF2S3, AKR1C3, RACGAP1, MDH2, MYBL2, NUF2, PCSK6, ITPR2, HAO1, GCSH, KMT2E, GRHPR, PDCD6, COMTD1, RNF7, GINS1, TPI1, TMEM126B, TMEM11, HSPD1, ASF1A, CAPZB, NOP10, CTSC, BTG3, LSM6, PCK1, ANXA2, ANG, CYP2E1, PNPLA3, IVD, LGALS3, ACAT2, ANP32B, GLRX3, GTF3A, HNRNPA3, ITGAE, UBALD2, UBE2C, KANK1, DAD1, HMGN3, SPAG5, C8G, NNT, APOA2, SERPINF2, RAB17, FBXO7, SPTBN1, METTL9, DRAP1, HAUS1, LSM2, GNG5, RAD23B, RAD23A, SERPINA11, GMNN, TUBB4B, CALM3, VIM, ABCB11, CCT3, EIF4E2, BUD31, TSEN34, CD151, PFDN6, UBE2E1, TUBA1A, PAK1IP1, PHYKPL, IL6R, SERPINA6, HSD11B1, KLF6, DDX39B, TUBB, PAFAH1B3, ACSL1, THOC3, PLTP, UBE2V2, CDT1, TGOLN2, MST1, RANGAP1, AURKAIP1, OGA, ACTL6A, CCNB2, SF3B2, PCBP2, CDCA2, SMARCA5, EEF1E1, PSMD14, GTSE1, PSMB9, SLC38A4, HDAC2, SEC11A, BRCA1, PAXX, SDCBP, TATDN1, UGT2B7, TM4SF4, TAF9, KIF14, ARL2, ARHGEF10L, SLC2A2, COX6C, NHP2, MAOB, TFAM, UBE2K, FH, HNRNPUL1, ITGB3BP, INSR, CAPZA1, PSIP1, KLKB1, PSMG2, STRAP, LMO4, TBC1D7, NICOL1, FNBP4, EIF3E, FAM133A, CHDH, VTN, DYNC1LI1, OAZ1, CIAO1, NFU1, RAB8A, RBM17, SLC38A2, SRP14, ASGR1, ACOX1, NRBP1, CYP3A5, SLC40A1, DNAJB4, COX8A, ITM2C, C5, ACACB, CYP3A4, CCNI, GPT, MYL6B, MDM4, POLD3, EDF1, EIF3I, PDK4, IKBIP, TPRKB, DTYMK, SELENOK, PSMG1, NINJ1, CACYBP, HDAC1, EGR1, MYL6, MT1F, IRS2, TMEM14A, ORMDL2, ATAD2, KMT5A, RPA3, TCP1, EPHX1, MLF1, S100A13, DMGDH, LSM3, PRAP1, RAE1, UVSSA, ANAPC13, UBE2T, KIF4A, NCBP2, CES2, AP1M2, FAM111B, TRAPPC1, PRDX5, SLC30A10, SLC25A39, UBB, TAT, H1-0, MRTO4, UBE2L3, CHLSN, MAD2L2, PAICS, UBE2E3, SMC2, RAB7A, COMMD8, CDC25B, ATP5MG, CALD1, ASF1B, NDUFA13, SMARCB1, DDX17, C1orf122, SORBS2, SET, TAOK3, SPPL2A, MTMR4, GOLGA8B, NDUFV1, C1QL1, SERPINA1, LAMTOR5, TMSB4X, PTTG1, LSM14A, PGLS, EFNA1, BABAM1, ARF1, TUSC2, SAA4, TMEM106C, EIF2S2, EPCAM, AGXT, TMEM141, CGNL1, MIS18BP1, TOMM40, DTL, PIN1, IFI27, PRR13, IGFBP4, HNRNPDL, NRBP2, UFD1, PSMA4, MTTP, RB1CC1, BAG2, EEF1A1, MYO1B, TOMM22, CYP2C9, AIMP2, TMEM50A, FETUB, DMAC1, ACTR3, ANP32A, NUCKS1, SLC10A1, ABCC6, PGLYRP2, CARS2, DYNC2I2, CCT5, FUOM, PRKDC, NSA2, MIX23, CYC1, VKORC1, AKR1B1, AARD, AHR, APOC1, SERINC5, ARHGEF12, H1-4, SRP9, SIL1, BPHL, SUB1, ERO1B, TM4SF1, TOMM7, TM4SF5, PLIN3, ZFAND5, GUK1, ST13, SDHAF3, BEX4, TXNDC17, KNL1, C9, CKLF, NPC2, DHRS3, CD74, EIF4G2, CNN3, HEBP2, CPN2, SLC67A1, NDUFS6, SEPHS2, ZNF91, ERGIC2, IDH1, C19orf53, PSMB5, NOL7, SNX2, SCD, CEBPA, SAC3D1, PRC1, CYP27A1, SNRPB, PHF19, DNAJB1, MYL12A, TNRC6B, SPARCL1, CDC123, COXFA4L2, KHK, SLBP, CCNB1, APOA5, CD163L1, KRT10, CNPY3, CDC20, PMF1, FMO5, FKBP3, HTATSF1, VPS35, ALAS1, GGH, RGN, VDAC2, PXMP4, UNG, LENG8, SERPING1, AURKA, LMO7, DCAF13, SNRPC, CDH2, PPP2R1A, TWF2, MRFAP1, TF, MAT1A, VPS26A, GCHFR, NEK2, SERPINF1, HEBP1, GOLGA7, PFN1, EIF3L, UBE2M, ST3GAL1, NDUFB4, PYURF, GSTM3, MFGE8, TAPBP, WWP1, MCL1, COX6B1, GAS2L3, RNPS1, MTA1, SLC30A1, NACA, SNRPB2, PSMD7, SLC25A6, TPM4, FNIP1, DPM1, UBE2S, CSAD, GGCT, CENPH, RAD21, KMT2C, SNRPF, PCNA, TMEM205, DSCC1, DBF4, SLC27A5, ANXA6, TP53INP1, FADS1, RCN1, HECTD1, ANAPC15, ARPC2, TIPRL, ANGPTL8, ARID1B, CCDC167, RNF213, CBX3, PSMC4, CPS1, H1-10, MRM2, NUDT5, TXN, STAT6, UGT2B10, SERPINA4, RPN2, PILRB, TPM2, BHLHE40, EMC6, STIP1, UBA52, EXOSC6, RAB1A, IL6ST, MXD3, METTL5, RBX1, METTL23, MACROH2A1, JMJD1C, PNISR, HMGN2, PSMA7, CDKN2D, SERINC1, ERBB3, ARL6IP4, VPS25, BSDC1, ARHGDIA, XTBD1, ECHDC1, TMEM176B, CDCA8, RER1, NQO1, ABCB4, SFXN5, GTF2A2, RALA, LYAR, VDAC1, SRSF3, HAGH, SF3B6, PIN4, DNTTIP1, EEF1D, STOML2, PHPT1, CP, CCNL1, LPGAT1, TUFM, RECQL, HES1, ETNK2, MCUR1, BKGD, LRR1, ANGPTL3, ENSA, BEX3, ATIC, ANP32E, POP4, CSNK2B, SPC25, ADI1, SPATS2, SPP2, TSKU, ENPP1, C4BPB, OSGIN1, CDK4, SNX5, C14orf119, NPEPPS, NHERF2, CRIPT, MED30, AASS, LRG1, STAT2, ACAA1, NDUFV2, PSMD11, MED21, MFSD2A, TXN2, CEP55, PPT1, ADH6, SSB, WDR83OS, GPC6, NPM3, AIMP1, NOSIP, IFITM3, TOR1AIP2, TCEAL3, CCT4, NDUFS5, APOL6, KNG1, TUBA1B, PPP1R7, HIKESHI, LDHA, POLE3, IFIT1, PTP4A2, MFF, HSD17B6, BCL2L12, GIPC1, NEDD8, CCNA2, INSIG1, MCM7, ZCCHC17, ENY2, PRP4K, COPA, ELK4, ESCO2, RAC1, PRDX1, LECT2, REXO2, COTL1, TMEM237, ARF3, KIF22, LIPC, HSPA1B, SKA3, HNRNPA1, YBX3, PSMC1, PCLAF, RPF2, NSL1, ARHGAP11A, MORF4L1, NAA38, VAPA, ARID4A, MT1E, EGFR, CYP4V2, DSN1, ARPP19, AZGP1, CENPM, EIF1AX, TUBB2A, ABRACL, COA1, UBL5, ZNF281, CLTA, KIF23, TALDO1, ATRN, ZDHHC12, NFIC, PPM1G, HPX, CNIH4, HSP90AB1, OLA1, STK24, XBP1, CFH, GPX4, DSP, FMO3, SERF2, HNRNPA2B1, MAGEF1, CENPK, ALDH6A1, BHMT, CEBPD, OSTC, ID1, TPD52L1, DERA, HNRNPR, COPE, SRSF7, CISD2, DHCR24, PLPP2, UQCRH, EIF4E, CGN, ACAT1, RBP5, COMMD4, RRAS, GHR, TGM2, TXNDC12, ATP5F1B, NXT1, COX4I1, GLO1, CLU, MLF2, GALNT1, ONECUT2, EIF4A3, BRD7, PDIA5, C21orf58, DCAF8, GAPDH, ABCC3, KANSL1, UQCC2, S100A16, SNRPE, CYP3A7, TNFRSF14, SMIM20, PRMT1, RBP1, MIA2, HMMR, CSTB, ARL1, H2AZ2, CALM2, TXNL4A, ARF4, BID, H4C3, TPGS2, MAF, APOC2, PRDX3, CARHSP1, SDC1, CD47, CDC42EP1, RFC3, HMGB2, MAZ, SNX6, PSMC3, SMS, MALSU1, CTSD, HSPA1A, HNRNPD, CDCA4, WNK3, ERP29, RARRES2, SNRPD2, CAMTA1, PON1, MGP, PPP1R15B, CFHR1, PAGE2, SUZ12, RCN2, REEP3, D2HGDH, TNFSF10, ATP5F1E, ATAD3A, CDKN3, GPSM2, DKC1, HJV, CLIP1, PTMA, LAMTOR1, UGT1A1, TRIB1, AMN, TACC3, HGFAC, FN3KRP, RBM25, GNMT, ODC1, FANCI, POC1A, NAMPT, BUB1, EZR, GNL3, UHMK1, RNF128, DNAJC21, TRIM56, ITIH1, TMT1A, BHMT2, HSD17B10, STMN1, SNRNP40, LAMP2, PGP, CYP7A1, LMNB1, C2orf72, RTN3, FOS, PTS, ROMO1, CNOT7, APOC3, MAP2K2, H6PD, RAP1B, GLRX5, CENPW, CIP2A, NFIA, POLR2G, METTL26, ARRDC4, HNRNPC, CSE1L, ARPC4, CYP2B6, BUB1B, SELENOW, SLC1A2, MEA1, MAPRE1, ANKRD37, UGP2, EEF1B2, GABARAPL2, TEX30, CMC2, F13B, CD320, PLK1, CDO1, SLC22A1, NDUFB5, ZNF511, CLDN1, SGO1, RXRA, SERPIND1, TRAPPC2L, POLR2K, RREB1, MAF1, LEAP2, HSPH1, PROX1, PCYOX1, RBM3, OGT, KIF11, MMP24OS, TIMM17B, PRELID1, TIMM8B, RDH16, GLA, PSME2, JUND, DENR, MET, SLC22A7, CDKN2A, ELP6, PTGES3, UBE2A, BEX1, SLC3A2, TRIOBP, DUSP1, RAB5IF, LMNA, BARD1, RSRC1, APOF, PRMT2, MZT2B, CDK1, LDHB, PRR11, GSTK1, DUSP10, KIFC1, TUBA1C, EIF3M, GOLGB1, HELLS, DYNLT1, RNPC3, RNASEH2C, SERPINE1, TMED3, ACSM5, ENTPD5, GTF3C6, XRCC5, ECHDC2, S100A1, KDELR2, RBM33, HLA-DRA, EIF1, ZWINT, TMEM258, CHCHD7, AP2M1, ST6GAL1, CHCHD3, PPP1CA, MDFI, PSMD12, HIGD2A, PHF5A, H2AX, NUDCD2, GLYCTK, CRY2, SLC39A4, ARF5, CFHR5, APCS, PON3, VPS29, FGG, HINT1, AMD1, TMA7, RPA2, YWHAB, BTF3, INHBA, UGT2B15, SF1, TROAP, AHSG, MT1M, ATP5ME, FBXO5, USP47, ASPDH, RALY, NSD2, YBX1, ATAD5, PPA1
